Paper: PMC4227160
Source: Rummagene, which extracts columns of genes from supplementary tables. Genes are given as human symbols even where the study used another organism, and not in the table's order.

Column: ijms-15-17256.nxml--Gene_Symbol
Caption: eight genes, CENPE, CDC25C, CDCA8, KIF11, ECT2, NEK2, CCNA2, KIF18A [20], were shown in **Table 2**  Expression change of RB/E2F regulatory genes related to G2/M cell cycleCCNA2CDC25CCDCA8CENPEECT2KIF11KIF18ANEK2
Genes (8): CENPE, ECT2, KIF18A, CDCA8, CDC25C, KIF11, NEK2, CCNA2
